Gene lists read by software from the paper's tables and supplementary files (Rummagene). Names were converted to human gene symbols, whatever the organism studied; row order is not kept.

Genes (5): MUC2, CLDN4, TJP1, TNFSF13B, OCLN
Column: 41598_2021_94572_MOESM1_ESM.docx-0-Name
Caption: and 2 μL of nuclease-free water. The sequences of primers are summarized in Table **S1**  Supplementary Information 1

Paper: PMC8298451
